Paper: PMC8062674
Source: Rummagene, which extracts columns of genes from supplementary tables. Genes are given as human symbols even where the study used another organism, and not in the table's order.

Column: 41467_2021_22619_MOESM3_ESM.xlsx-Sheet1-SiRNA
Caption: are the top 20 genes and HER3 is shown in red. (See Supplementary Data **1**)  Supplementary Data 1
Genes (649): MAPK11 STK38 COMMD3 YES1 EXOSC10 STK39 PSKH2 NTRK2 PI4KB MAPKAPK3 PAK2 FGFR3 MAPK12 CKMT2 PIK3C2G N4BP2 ROCK1 MAPK1 MARK4 CHKB CDK11A PANK4 CKS1B MAPK9 TWF2 EPHA1 CILK1 PLK4 JAK3 PDGFRB VRK1 DGKG LMTK3 EPHA5 PIK3R1 VRK2 FGFR2 MAP4K1 GUCY2F PRKCQ PINK1 CIB2 RPS6KB2 PRKCD BMPR1A STK10 ALPK3 GRK6 EPHA2 PIK3CB ADPGK PRKD3 NME6 MAP2K4 EPHA4 PI4K2B PAK3 NUAK2 PHKA1 PRKCI MERTK TESK2 CDK12 FGFR4 EPHB1 CKS2 MAPK7 ANKK1 CAMK2G TAF1L ULK2 CDK5R2 MKNK2 MAP3K4 TTK ERBB4 PRKG1 CDK5 GALK2 RPS6KA3 STK32C RPS6KA1 MOS RPS6KA4 TP53RK MAP2K3 MAPKAPK5 CHEK2 MYO3A IP6K1 PRKAR2B AKT3 TNNI3K PKM PRKAB2 PLK3 RELA PRKACB PHKG1 LYN PSKH1 AURKB GRK7 DLG1 TAF1 CDK17 BUB1B DDR2 PAK5 NEK1 GNE PIK3R4 DAPK3 CDK5R1 CIT SGK3 RPS6KA5 EFNA3 MAP3K20 RIOK3 EIF2AK1 RPS6KC1 PRKCB BMPR2 PHKA2 CKB DGKD CAMKK1 UHMK1 RYK TGFBR3 SPHK2 DGUOK PIP4K2C PRPS2 EFNA4 ADCK2 RIPK1 MAPK3 CERT1 ADCK5 RIPK3 MAPK4 UCKL1 NPR2 SIK2 ARAF PDPK1 PFKM PFKFB4 TYRO3 WNK1 SRMS CDK18 CRIM1 AXL CDK4 CDKN1B KCNH8 OSR1 ITPK1 LMTK2 EFNA5 CAMK4 AK5 MAP3K14 BRDT TSSK2 IRAK1 WNK3 PAPSS1 NRK STK32A PDIK1L DYRK4 HSPB8 TRPM7 TESK1 ITPKB CDKL2 ULK1 CSNK1G3 TSKS ROCK2 CSNK1G1 STK11 LMTK1 CAMK1G ACVR2A FER WEE1 STK3 SLK STK35 MAP3K3 CDK20 PRKAG1 MAST3 DGKH PKN3 MAP3K15 GOLGA5 DCLK1 GUK1 PRKCH TRIB1 MAPK10 MAP3K5 MAP4K5 CSNK2B PTK7 SNRK FRK DMPK AAK1 SGK1 MVK BUB1 SGK2 NME7 GRK5 PKLR DGKK EPHA8 PI4K2A MAP3K13 SRP72 EIF2AK2 EPHB6 XYLB ITPKA DAPK1 MAP3K12 IP6K3 AK1 PIK3R5 DYRK3 PRKACG GUCY2D ADCK1 MAP2K7 CHUK MAP3K8 SRPK2 TAOK3 FGFR1 ERN1 TAB1 CALM1 SKAP1 CDC42BPB ACVRL1 EEF2K STK36 MAP3K7 DYRK1B SMG1 TNK1 ULK4 ILK PDK4 PRKAG3 PRKDC PDK2 PI4KA PKMYT1 PKIA CRKL MYLK2 CHEK1 CLK1 AK3 BCR CAMK2B MAP3K11 NEK7 NTRK1 CDK8 GK KCNH2 GALK1 STK17A PFKP TBK1 ERBB2 PLK2 NEK5 STK24 DCK GRK2 PRKCZ PRKD1 ITK JAK1 STRADB CAMK2A PIP5K1C TEX14 PAPSS2 CAMKK2 PRKD2 LATS1 ADK WNK2 NAGK MAK SRC EPHA7 DDR1 GTF2H1 CDK2 PKN1 INSR AK7 RIOK2 ROS1 MELK SBK1 ABL2 PDGFRL ALK SCYL1 PIK3CG ELP1 MINK1 PHKG2 UCK1 CSF1R PRKCSH BCKDK PIK3CD STK32B CASK MATK PFKFB1 CDK11B NME2 CDADC1 CDK14 CLK4 CSNK1E DYRK1A CDC42BPA PGK2 IRAK4 TWF1 NUP62 CALM3 CDKL1 IKBKE MAP3K6 ITPKC PIK3CA CDKN2C CDC42BPG ACVR2B GSK3A VRK3 PDGFRA MET PANK2 PLK1 MPP2 CDK7 RIPK2 ROR1 PNKP TJP2 MAGI3 MPP3 INSRR BLK BMPR1B IKBKB PIKFYVE TNK2 HIPK3 KIT PIM3 EIF2AK3 FN3KRP PRKX RAF1 FLT1 CKM BRD2 ERBB3 STK33 CMPK1 IPMK PDK3 FLT3 CSK SYK MARK1 PAK4 BRAF TNIK PRKAR1A PRKAR2A BMP2K PASK PRKAB1 FCSK FGR EPHA6 PIK3C2B TEK SRPK3 CERK AGK PCK1 CPNE3 ROR2 LIMK2 MAPK6 HCK ALPK2 DGKQ LRRK2 HASPIN CDK13 PDXK PRKAG2 CSNK1D WNK4 STK38L TRIO MAST4 GK2 EFNB3 KSR2 CSNK1A1 MAP3K1 PIK3C3 PIP5KL1 IKBKG MUSK DGKA NEK6 CDK15 PRP4K MAP4K3 MARK3 NME4 KALRN MKNK1 CALM2 CSNK2A2 PBK THNSL1 CDK6 MTOR ACVR1B PFKFB3 RNASEL ERN2 CSNK1G2 ATM TGFBR2 LRRK1 CHKA SRPK1 PFKL TRIB3 MAP3K10 STRADA MAP4K2 CSNK2A1 TYK2 DLG3 MARK2 PXK FN3K RPS6KL1 SHPK KDR PRPS1 KHK RIOK1 MAPKAPK2 ETNK1 EPHB3 EPHA3 TLK2 PTK2B PAK6 PTK2 MAP2K2 PKIB AK2 STK31 MST1R NUAK1 MYLK ACVR1C PANK1 RPS6KB1 JAK2 AKT1 BRD4 SCYL3 GRK3 IGF2R NEK4 MAPK15 PHKB PRKACA STK25 GUCY2C PIM1 TEC DGKB NEK11 FLT4 PIP5K1B MAP2K6 AURKC TTBK1 PNCK PGK1 PANK3 GCK PDK1 CLK3 LCK HIPK2 NME3 FGFRL1 NME1 COASY NLK TGFBR1 DAPK2 PIP4K2B CDKN1A MAPK14 TLK1 AMHR2 PRKAA1 SPHK1 BMX DUSP21 MAP4K4 PIP5K1A WHR1 SPEG TSSK3 PCK2 TSSK6 ATR CDK3 FXN LTK MAGI1 ZAP70 STK4 DLG4 CDKL3 PIM2 PIK3R2 GRK1 CAMK1D PAK1 MAP3K9 KSR1 HUS1 LIMK1 STK17B DLG2 CDKL5 ALDH18A1 TTBK2 MAP2K5 DYRK2 BRSK2 CDC7 MASTL PKN2 EPHA10 CDKN2B CDKN1C MPP1 HK3 RPS6KA6 NTRK3 CDK9 NEK3 BRD3 CDKL4 IRAK2 IRAK3 RPS6KA2 HK2 EPHB4 NME5 ABL1 PRKG2 TRPM6 ACVR1 AKT2 CDK10 PFKFB2 FASTK PRKCG PTK6 MAP3K2 CSNK1A1L HUNK NUCKS1 MAPK13 RET MAST2 NEK8 FES HK1 PRKCE HIPK1 HIPK4 GSK3B GAK PIK3C2A PRKAR1B STK16 PACSIN1 MAPK8 TRIB2 CAMK1 PIK3R3 BTK NEK2 EIF2AK4 NEK9 RBKS IGF1R EPHB2 ATP23 PRKCA DTYMK FYN RIPK4 PRKAA2 CKMT1B MAP2K1 AURKA PMVK EGFR TK2 CAMK2D

Column: 41467_2021_22619_MOESM5_ESM.xlsx-Fig_5f-Unnamed_7
Genes (8): IL2 CXCL9 LIF CCL4 IL7 CCL2 VEGFA CCL17
